Paper: PMC3471036
Gene lists read by software from the paper's tables and supplementary files (Rummagene). Names were converted to human gene symbols, whatever the organism studied; row order is not kept.

Column: JBB2012-813894.nxml--Gene_symbol
Caption: and extension. Primer sequences were designed using the Primer3 software (http://frodo.wi.mit.edu/primer3/) and reported in **Table 1**  Sequences of oligonucleotide primer used in qPCRB-ACTRvBMP2KLF2KLF4LMPOCOPOSXRunX2SMARCC2
Genes (6): KLF2 KLF4 BGLAP BMP2 PDLIM7 SMARCC2
